Paper: PMC8924004
Source: Rummagene, which extracts columns of genes from supplementary tables. Genes are given as human symbols even where the study used another organism, and not in the table's order.

Column: mmc1.docx-1-BBANTWi007-A_4
Caption: Supplementary data 1
Genes (8): CPED1 CREM FANCL IMMP2L LRBA PROS1 XRCC4 ZNF675
